Paper: PMC11565964
Gene lists read by software from the paper's tables and supplementary files (Rummagene). Names were converted to human gene symbols, whatever the organism studied; row order is not kept.

Column: media-8.xlsx-S8_HSF1_hits_APID_analysis-Unnamed_2
Genes (31): APOH, CCT3, CCT4, CCT6A, CDKN2C, CRYAB, DNAJA1, DNAJB1, DNAJB6, DNAJC7, EIF2AK2, FKBP4, FXR1, HSP90AA1, HSP90AB1, HSPA1A, HSPA4, HSPA6, HSPB1, HSPD1, PPID, PPIF, PTGES3, RPS6KA3, SERPINH1, STIP1, TCP1, TPT1, TUBA4A, UBE2B, YWHAG
